Gene lists read by software from the paper's tables and supplementary files (Rummagene). Names were converted to human gene symbols, whatever the organism studied; row order is not kept.

Genes (12): CD226 CD244 CD28 CD4 CD84 FCRL1 FCRL6 LAG3 SLAMF1 TNFRSF18 TNFRSF25 TNFRSF8
Column: 41467_2022_34141_MOESM6_ESM.xlsx-Figure_1d-Unnamed_0

Genes (416): ABCC1 ABI3 ABLIM1 ADAM19 ADGRE5 AGFG1 AGPAT5 AHI1 AHR AKAP13 ALOX5AP ANKRD12 ANXA1 ANXA2 ANXA5 AOAH APMAP APOBEC3G AREG ARID4B ARID5A ARID5B ARL3 ARL4A ARL4C ARMH1 ARPC1B ATP2B1 ATXN1 AUTS2 BAG3 BATF BBLN BHLHE40 BIN2 BIRC3 BMAL1 BTG2 BTLA C12orf75 CALM1 CAMK1 CCDC50 CCDC6 CCL3 CCL3L1 CCL4 CCL4L2 CCL5 CCR4 CCR6 CD200 CD226 CD40LG CD48 CD55 CD6 CD69 CD74 CD82 CD8A CD8B CDC42EP3 CDK6 CDV3 CELF2 CHMP1B CHN1 CHST12 CIMAP1B CLDND1 CLEC2D CLIC3 CLNS1A CMC1 CNIH1 CORO1B CPM CREM CRIP1 CRTAM CSGALNACT1 CST7 CTLA4 CTSB CTSH CTSL CTSW CXCL13 CXCR6 CYBC1 CYLD CYSLTR1 CYTH1 CYTH3 DAPK2 DAPP1 DDIT3 DGKA DNAJB1 DNPH1 DUSP1 DUSP4 DUSP5 EGR1 EIF4A2 EIF4A3 ELMO1 EML4 EMP3 ENC1 EOMES EPSTI1 ETS1 ETV6 ETV7 FAAH2 FAM107B FAS FASLG FBLN7 FCMR FKBP1A FKBP4 FKBP5 FOS FOSB FOXO1 FURIN FYB1 GABARAPL1 GADD45B GADD45G GEM GK GLIPR2 GNA15 GNG4 GNLY GPR137B GPR171 GPR183 GPR25 GPRIN3 GPX4 GRAMD1A GRSF1 GSPT1 GSTP1 GZMA GZMB GZMH GZMK GZMM H2AX H4C3 HBB HBP1 HCST HES4 HIF1A HLA-DMA HLA-DPA1 HLA-DPB1 HLA-DQA1 HLA-DQB1 HLA-DRA HLA-DRB1 HLA-DRB5 HMGB2 HOOK2 HOPX HSPA1B HSPA5 HSPA6 HSPB1 ICA1 ICOS ID3 IER2 IFNG IFNGR1 IFRD1 IGFBP4 IGFLR1 IL10RA IL6R IL6ST IQGAP1 IRAG2 IRF1 IRS2 ISCU ITGA1 ITGA4 ITGB7 ITK ITM2A ITM2C ITPR1 JAK3 JAML JMJD6 JUN JUNB KAT6B KIAA0319L KLF2 KLRB1 KLRD1 KLRG1 KPNA2 KRT86 LAG3 LAPTM5 LAT LDHA LGALS1 LGALS8 LIMA1 LIMS1 LITAF LMO4 LPCAT1 LRRC8D LTB LYAR MAF MAFF MAGEH1 MAL MAP3K8 MARCKSL1 MATK METTL8 MFHAS1 MIDN MT1E MT2A MTHFD2 MYADM MYCBP2 MYH9 MYO7A NAB1 NAP1L4 NCDN NCF4 NDFIP2 NDUFV2 NEU1 NFATC1 NFKBIZ NIBAN1 NICOL1 NKG7 NMB NPDC1 NR3C1 NR4A1 NR4A2 NUP58 OASL OSBPL8 PAK2 PASK PDCD1 PDE3B PDE4D PDE7B PDLIM2 PELI1 PFKFB3 PGM2L1 PHTF2 PIK3IP1 PIK3R1 PIM2 PKIA PKM PLEK PLIN2 PLP2 PNP PPP1CC PPP1R14B PPP1R15A PPP4R2 PRDM1 PRDX1 PRDX2 PRF1 PRKAR1A PTGER4 PTPN13 RAB11FIP1 RAB29 RABGAP1L RALGAPA1 RASA3 RBKS RBPJ REEP3 RELB RGS10 RGS2 RHBDD2 RIPOR2 RNASET2 RNF19A RORA RPL23A RPL27A RPS12 RUNX2 RUNX3 S100A10 S100A11 S100A6 S1PR1 SAMD3 SARAF SARDH SATB1 SEC11C SELPLG SERINC5 SERPINB9 SERTAD1 SESN3 SGPP2 SH2D1A SH3TC1 SIAH2 SKIL SLA2 SLAMF7 SLC2A3 SMAP2 SMARCA2 SMCO4 SNX9 SOCS3 SOD1 SORL1 SOX4 SPOCK2 SPTAN1 SQOR SRGN SRSF2 SRSF7 ST13 STAT1 STAT3 STING1 STMN1 TAGAP TANK TBXAS1 TC2N TGIF1 THADA TIAM1 TIFA TIGIT TIPARP TLE4 TLK1 TMEM123 TMEM167A TMEM70 TNFRSF18 TNFRSF25 TNFRSF4 TNFSF13B TNFSF8 TNFSF9 TNIK TOX TOX2 TP53INP1 TRAT1 TRIM8 TRPS1 TSHZ2 TUBA1A TUBA1B TUBA4A TUBB TUBB2A TUBB4B TYMP TYROBP UBE2K UBE2S UCP2 VDAC1 VIM VOPP1 VPS37B WDR74 XCL1 XCL2 YBX3 YIPF5 YPEL2 ZC2HC1A ZDBF2 ZEB1 ZFP36 ZNF267 ZNF281 ZNF331 ZNF683 ZNRF1
Column: 41467_2022_34141_MOESM6_ESM.xlsx-Figure_4d-Unnamed_0

Genes (862): ABCE1 ABLIM1 ACAP1 ACSL1 ACSL4 ADD3 ADGRE5 ADGRG1 AFAP1 AFAP1L2 AFTPH AGFG1 AHCY AHI1 AHNAK AHR AHSA1 AIMP2 AKAP5 AKNA ANKRD37 ANP32E ANXA1 ANXA2R ANXA5 AOAH APEX1 APLP2 APMAP APOBEC3G AQP3 ARHGAP15 ARHGAP4 ARHGAP9 ARHGDIB ARID4B ARL3 ARL4C ARL8B ARRB2 ARRDC2 ASXL2 ATIC ATM ATP1B3 ATP5MC1 ATP5MC3 ATP5MF ATP8B4 ATXN1 ATXN2L AUTS2 B3GNT2 BACH2 BAG3 BANF1 BATF BBLN BCCIP BCL2 BCL2L11 BHLHE40 BICDL1 BIN2 BIRC3 BST2 BTG1 BTG2 BTG3 BTLA BTN3A2 BZW2 C1QBP C1orf35 CALM1 CALR CAMK1 CANX CASP8 CAST CBLB CCDC50 CCDC88C CCL3 CCL4L2 CCL5 CCND2 CCNH CCR6 CCR7 CCT2 CCT3 CCT5 CCT6A CCT7 CCT8 CD151 CD200 CD27 CD28 CD2BP2 CD37 CD47 CD48 CD5 CD52 CD53 CD55 CD59 CD63 CD69 CD7 CD70 CD82 CD83 CD8A CD9 CDC123 CDC42EP3 CDK17 CDK2AP2 CDK4 CDK6 CDV3 CEBPD CEBPZ CERS5 CFLAR CHD1 CHD4 CHMP1B CHN1 CHST12 CHURC1 CIB1 CITED2 CLDND1 CLEC2D CLIC3 CMC1 CMTM6 CNIH1 CNN2 COA6 CORO1A COX5A CRELD2 CREM CRIP1 CRTAM CRTAP CSF1 CSNK2B CSTB CTLA4 CTNNA1 CTSB CXCL13 CXCR3 CXCR4 CXXC5 CYC1 CYTH1 DBN1 DCTPP1 DDIT4 DDX21 DDX5 DENND2D DGKH DGUOK DHRS7 DNAJB1 DNAJB11 DNMT3A DNPH1 DUSP1 DUSP10 DUSP16 DUSP4 DUSP5 EBNA1BP2 ECHS1 EDARADD EEF1A1 EEF1D EEF1G EEIG1 EGR1 EGR2 EIF2S1 EIF3A EIF3E EIF4E EIF4G1 EIF4H EIF5A EIF6 ELAPOR1 EMB EML4 EMP3 ENO1 ENTPD1 EOLA2 EPAS1 EPB41 ERCC1 ERN1 ERP29 ETV1 EVI2B EVL EWSR1 EXOSC5 FABP5 FAM111A FAM177A1 FAM3C FARSA FASLG FASTK FAU FCMR FKBP1A FKBP4 FLT3LG FOS FOSB FTH1 FTL FUOM FUT8 FXYD5 FYB1 GABPB1 GADD45A GADD45G GALM GALNT2 GAPDH GATA3 GBP2 GCHFR GCNT1 GEM GET3 GFI1 GFOD1 GFUS GIMAP1 GIMAP4 GIMAP7 GLIPR1 GLRX GLS GLUD1 GMFG GNA15 GNG4 GNG5 GNL3 GNLY GOLGA4 GOLIM4 GPATCH4 GPCPD1 GPR132 GPR137B GPR183 GPR25 GPSM3 GPX4 GRWD1 GSPT1 GSTK1 GSTP1 GTF3C1 GTPBP4 GYG1 GYPC GZMA GZMB GZMH GZMK GZMM H2AZ1 H4C3 HAVCR2 HBB HCFC1R1 HDLBP HECTD2 HIF1A HIVEP1 HIVEP3 HLA-DMA HLA-E HMGCS1 HMOX1 HNRNPA1 HNRNPA3 HNRNPAB HNRNPM HNRNPR HSD17B10 HSP90AB1 HSP90B1 HSPA4 HSPA5 HSPA6 HSPB1 HSPD1 HYOU1 IARS1 ICAM3 ID3 IDH2 IDS IFI6 IFITM1 IFITM10 IFNG IFNGR1 IGF2R IGFBP2 IGFLR1 IKZF3 IL10RA IL16 IL21R IL32 IL7R ILF2 ILF3 IMP4 IMPDH2 INPP1 INPP5F IPO7 IQGAP2 IRAG2 IRF4 IRF8 ISG20 ISOC2 ITGA4 ITGAE ITGB2 ITM2A ITM2B ITM2C ITPA JAKMIP1 JARID2 KCNA3 KDM5B KDM6B KIF21A KLF10 KLF2 KLF3 KLF6 KLRD1 KLRG1 KPNA2 KRT86 LAG3 LAIR2 LAPTM5 LAYN LBH LCK LEF1 LEPROTL1 LIMA1 LIME1 LITAF LMCD1 LMNA LRPPRC LRRN3 LTB LTBP4 LTV1 LUC7L2 LYRM4 LYST MACROH2A1 MANF MAP1LC3A MAP2K3 MAP3K2 MARCKSL1 MAST4 MATK MBP MCM5 MCM6 MCUB MDM2 MGAT4A MIF MLEC MRPL3 MRPL32 MRPL4 MRPL51 MRPL52 MRPS12 MRPS23 MRTO4 MSI2 MT1E MT2A MTCH2 MTHFD1 MTHFD1L MTHFD2 MTSS1 MYADM MYDGF MYH9 MYL12A MYO1F MZT2A N4BP2L1 NAB1 NAB2 NAF1 NAMPT NAP1L1 NBL1 NCF1 NDFIP1 NDFIP2 NDUFAB1 NDUFB7 NDUFS5 NDUFS6 NDUFV2 NEDD9 NFAT5 NFATC1 NFE2L2 NFKB1 NFKB2 NFKBIA NFKBID NFKBIZ NHERF1 NHP2 NICOL1 NINJ1 NKG7 NMB NME1 NME2 NMRK1 NOLC1 NOP14 NOP16 NOP53 NOP58 NPC2 NPM1 NR3C1 NR4A1 NR4A3 NUCB2 NUCLEOLIN NUDC NUTF2 OCIAD2 ODC1 ODF2L OLA1 OPA1 OSTF1 OTUD4 P2RY10 P2RY8 PABPC1 PAICS PAM PARK7 PARP8 PARVB PBXIP1 PDCD1 PDCD4 PDE3B PDE4B PDE7B PDHA1 PDIA3 PDIA6 PDLIM2 PDLIM4 PDXK PES1 PFDN2 PFDN6 PGAM1 PGD PHB1 PHF6 PHLDA1 PHPT1 PIGT PIK3IP1 PIK3R1 PIM3 PITPNC1 PKM PLAAT4 PLAGL2 PLEK PLIN2 PLP2 PLPP1 PLSCR1 PMAIP1 PMEPA1 PMM2 PNP POLD2 POLR1F PON2 PPA1 PPIB PPIF PPM1G PPP1R15A PPP1R18 PPP2R2B PPP2R5C PPP4R2 PRDM1 PRDX1 PRDX3 PRDX4 PRDX6 PRELID1 PRKAR1B PRKCH PRKDC PRMT1 PRNP PSMA1 PSMA2 PSMB1 PSMB6 PSMC3 PSMD1 PSMD13 PSMD14 PSMD2 PSMD8 PSME2 PTGER4 PTMS PTPN1 PTPN11 PTPN6 PTPN7 PTPRA PTPRCAP PTPRJ PUF60 PUM3 PYCARD RAB22A RAB27A RALA RALGAPA1 RAN RANBP1 RANGAP1 RASA3 RASGEF1A RASGRP2 RBBP8 RBKS RBL2 RBM17 RBPJ RCC1L RCC2 RCSD1 REL RELB RESF1 RGCC RGL4 RGS14 RGS16 RGS2 RGS3 RHOA RHOB RHOF RILPL2 RIN3 RIPOR2 RNASET2 RNF115 RNF125 RNF149 RNF19A RNF213 RNPS1 RORA RPL10 RPL11 RPL13 RPL13A RPL14 RPL17 RPL19 RPL22L1 RPL23A RPL24 RPL26 RPL27A RPL28 RPL29 RPL3 RPL30 RPL32 RPL34 RPL36 RPL38 RPL39 RPL5 RPLP2 RPN1 RPS12 RPS14 RPS15 RPS15A RPS17 RPS18 RPS20 RPS23 RPS25 RPS27 RPS27A RPS27L RPS28 RPS29 RPS3 RPS4Y1 RRP1 RRP7A RSL1D1 RSRP1 RUVBL2 S100A10 S100A4 S100A6 S1PR1 S1PR4 SAMD3 SAMHD1 SAMSN1 SARAF SARDH SASH3 SAT1 SC5D SCML4 SDC4 SDF2L1 SDF4 SEC11C SEC13 SEC14L1 SEC61B SEC61G SECISBP2L SELENOH SELENOK SELL SELPLG SEM1 SEMA4A SERBP1 SERF2 SERP1 SERTAD1 SERTAD3 SET SH2D2A SHMT2 SIAH2 SIGIRR SIPA1L1 SKIL SLA SLC27A2 SLC2A3 SLC2A8 SLC35B1 SLC3A2 SLC4A2 SLC5A3 SLC7A1 SLC7A5 SLFN5 SLIRP SMC1A SMC5 SMDT1 SMS SNAP47 SNRPB SNRPD1 SNRPD3 SNRPE SNX10 SNX9 SOD1 SOD2 SORL1 SOX4 SPCS2 SPEN SPPL2A SPRY1 SPSB3 SPTAN1 SQLE SREBF2 SRGAP3 SRM SRP72 SRPRB SRRT SSH2 STAMBP STARD7 STAT3 STAT5A STIP1 STK10 STK17A STK38 STK4 STOM STX11 SUN2 SUSD3 SYAP1 SYNCRIP SYNE1 SYNGR2 SYT11 TAB2 TAGAP TAGLN2 TARS1 TBC1D10C TBC1D4 TBL1XR1 TC2N TCF7 TCTN3 TDG TENT5C TES TET2 TFRC TGIF1 THOC1 TIAM1 TIAM2 TICAM1 TIGIT TIMM10 TIMM13 TIMM17A TIMM23 TIMMDC1 TLE5 TLN1 TMEM70 TMPO TMSB10 TMSB4X TNFRSF18 TNFRSF1B TNFRSF4 TNFRSF9 TNFSF10 TNFSF4 TNIP2 TNIP3 TNS3 TOMM40 TOMM5 TOMM7 TOPORS TOX TOX2 TPI1 TPT1 TRAF1 TRAF5 TRIB1 TSC22D1 TSC22D3 TSHZ2 TSPAN17 TSPAN5 TSR1 TTF2 TUBA1A TUBB4B TUFM TWF2 TXNIP TXNL4A TYMP TYROBP UBC UBE2F UBE2S UCP2 UQCRQ USP11 USP22 USP36 VASP VCAM1 VDAC1 VDR VIM WARS1 WDR43 WDR46 WIPF3 XBP1 XCL1 XCL2 YARS1 YBX1 YIF1A YPEL3 YPEL5 YWHAE YWHAQ ZBED2 ZBTB1 ZBTB32 ZC3H12A ZEB2 ZFP36L2 ZNF410 ZNF580 ZNF593 ZNRD2
Column: 41467_2022_34141_MOESM6_ESM.xlsx-Figure_4d-Unnamed_8

Genes (7): ACTB B2M IL2RA PTPRC RPLP0 RPS18 UBE2D2
Column: 41467_2022_34141_MOESM4_ESM.xlsx-Supplementary_Data_1-Supplementary_Data_1_Gene_sets_used_to_do_gene_set_scoring_analysis
Caption: the expression of T cell marker genes as well as previously reported associations to phenotype2**1**  Supplementary Data 1

Genes (20): CD247 CSF2 CST7 ENTPD1 FASLG GZMB IFNG IL18R1 KLRG1 NKG7 PRDM1 PRF1 TBX21 TNF TNFRSF14 TNFRSF18 TNFRSF8 TNFRSF9 ZBED2 ZNF683
Column: 41467_2022_34141_MOESM4_ESM.xlsx-Supplementary_Data_1-Unnamed_1
Caption: the expression of T cell marker genes as well as previously reported associations to phenotype2**1**  Supplementary Data 1

Genes (52): ANLN ASPM BIRC5 CCNA2 CCNB1 CCNB2 CCND1 CD63 CDC20 CDCA8 CDKN3 CENPE CENPF CEP55 CKAP2L DLGAP5 FOXM1 GTSE1 H1-2 H1-3 H1-4 H1-5 H2AC14 H2AZ1 H4C3 HJURP HMGB1 HMGB2 HMMR KIF11 KIF14 KIF15 KIF2C LMNA MCM3 MKI67 NCAPG NUSAP1 PCLAF PCNA PLK1 PRC1 RRM2 SMC4 STMN1 TK1 TOP2A TPX2 TUBA1B TUBB TYMS UBE2C
Column: 41467_2022_34141_MOESM4_ESM.xlsx-Supplementary_Data_1-Unnamed_2
Caption: the expression of T cell marker genes as well as previously reported associations to phenotype2**1**  Supplementary Data 1

Genes (11): CCL1 CCL3 CCL4 CCL4L2 CCL5 CCR5 CCR6 CXCL2 CXCR3 XCL1 XCL2
Column: 41467_2022_34141_MOESM4_ESM.xlsx-Supplementary_Data_1-Unnamed_4
Caption: the expression of T cell marker genes as well as previously reported associations to phenotype2**1**  Supplementary Data 1

Genes (5): CTLA4 HAVCR2 LAG3 PDCD1 TIGIT
Column: 41467_2022_34141_MOESM4_ESM.xlsx-Supplementary_Data_1-Unnamed_5
Caption: the expression of T cell marker genes as well as previously reported associations to phenotype2**1**  Supplementary Data 1

Genes (10): CCR7 CD27 CD7 EOMES IL7R KLF2 LEF1 MAL SELL TCF7
Column: 41467_2022_34141_MOESM4_ESM.xlsx-Supplementary_Data_1-Unnamed_6
Caption: the expression of T cell marker genes as well as previously reported associations to phenotype2**1**  Supplementary Data 1

Genes (7): CCR5 CXCR3 CXCR6 ITGA1 ITGA4 ITGAE ITGAL
Column: 41467_2022_34141_MOESM4_ESM.xlsx-Supplementary_Data_1-Unnamed_7
Caption: the expression of T cell marker genes as well as previously reported associations to phenotype2**1**  Supplementary Data 1

Genes (8): CD4 CTLA4 FOXP3 ICOS IL10 IL2RA TNFRSF18 TNFRSF4
Column: 41467_2022_34141_MOESM4_ESM.xlsx-Supplementary_Data_1-Unnamed_8
Caption: the expression of T cell marker genes as well as previously reported associations to phenotype2**1**  Supplementary Data 1

Genes (6): CCR4 CD4 GATA3 IL13 IL4 IL5
Column: 41467_2022_34141_MOESM4_ESM.xlsx-Supplementary_Data_1-Unnamed_10
Caption: the expression of T cell marker genes as well as previously reported associations to phenotype2**1**  Supplementary Data 1

Genes (10): CCR4 CCR6 CD4 IL17A IL17F IL1R1 IL21 IL22 KLRB1 STAT3
Column: 41467_2022_34141_MOESM4_ESM.xlsx-Supplementary_Data_1-Unnamed_11
Caption: the expression of T cell marker genes as well as previously reported associations to phenotype2**1**  Supplementary Data 1

Genes (29): AFAP1L2 AHI1 CA10 CCL3 CCL4 CDK6 CRTAM CTSW CXCL13 CXCR6 DUSP6 GNLY GZMB IL10 IL2 IL23R IL2RA ITGA1 ITGAE KCNK5 KLRB1 KLRC1 KLRC2 KLRD1 PDCD1 PHLDA1 PLS3 RBPJ RGS1
Column: 41467_2022_34141_MOESM4_ESM.xlsx-Supplementary_Data_1-Unnamed_12
Caption: the expression of T cell marker genes as well as previously reported associations to phenotype2**1**  Supplementary Data 1

Genes (24): AGER CCL2 CCL3 CCL4 CSF2 CSF3 CXCL10 CXCL8 CXCL9 IFNA1 IFNG IL10 IL1R1 IL1R2 IL1RN IL2RA IL4 IL6 IL6R IL6ST TNF TNFRSF1A TNFRSF1B VEGFA
Column: 41467_2022_34141_MOESM4_ESM.xlsx-Supplementary_Data_1-Unnamed_13
Caption: the expression of T cell marker genes as well as previously reported associations to phenotype2**1**  Supplementary Data 1

Genes (16): CCL4 CCL5 CD27 CD74 FGFBP2 GNLY GZMA GZMB GZMH GZMK HLA-DRA HLA-DRB5 IFNG LAG3 NKG7 STMN1
Column: 41467_2022_34141_MOESM4_ESM.xlsx-Supplementary_Data_1-Unnamed_14
Caption: the expression of T cell marker genes as well as previously reported associations to phenotype2**1**  Supplementary Data 1

Genes (14): ANKRD22 CCL5 CXCL9 GBP5 GZMA GZMH HLA-E IRF1 LAG3 NKG7 PLAAT4 PRF1 PSMB10 PSME2
Column: 41467_2022_34141_MOESM4_ESM.xlsx-Supplementary_Data_1-Unnamed_15
Caption: the expression of T cell marker genes as well as previously reported associations to phenotype2**1**  Supplementary Data 1

Genes (19): AHI1 APOD BCL2L11 CAMK1 COL6A3 DUSP4 EGR2 ID3 IL2RA IL2RB ITGAE MT-ND5 PGAM1 RBPJ RGS16 SEC14L2 SNX9 VDR ZBED2
Column: 41467_2022_34141_MOESM4_ESM.xlsx-Supplementary_Data_1-Unnamed_16
Caption: the expression of T cell marker genes as well as previously reported associations to phenotype2**1**  Supplementary Data 1

Genes (129): ATP12A ATP4A ATP4B ATP5F1A ATP5F1B ATP5F1C ATP5F1D ATP5F1E ATP5MC1 ATP5MC2 ATP5MC3 ATP5ME ATP5MF ATP5MG ATP5PB ATP5PD ATP5PF ATP5PO ATP6AP1 ATP6V0A1 ATP6V0A2 ATP6V0A4 ATP6V0B ATP6V0C ATP6V0D1 ATP6V0D2 ATP6V0E1 ATP6V0E2 ATP6V1A ATP6V1B1 ATP6V1B2 ATP6V1C1 ATP6V1C2 ATP6V1D ATP6V1E1 ATP6V1E2 ATP6V1F ATP6V1G1 ATP6V1G2 ATP6V1G3 ATP6V1H COX10 COX11 COX15 COX17 COX4I1 COX4I2 COX5A COX5B COX6A1 COX6A2 COX6B1 COX6B2 COX6C COX7A1 COX7A2 COX7A2L COX7B COX7B2 COX7C COX8A COX8C COXFA4 COXFA4L2 CYC1 LHPP MT-ATP6 MT-ATP8 MT-CO1 MT-CO2 MT-CO3 MT-CYB MT-ND1 MT-ND2 MT-ND3 MT-ND4 MT-ND4L MT-ND5 MT-ND6 NDUFA1 NDUFA10 NDUFA11 NDUFA2 NDUFA3 NDUFA5 NDUFA6 NDUFA7 NDUFA8 NDUFA9 NDUFAB1 NDUFB1 NDUFB10 NDUFB2 NDUFB3 NDUFB4 NDUFB5 NDUFB6 NDUFB7 NDUFB8 NDUFB9 NDUFC1 NDUFC2 NDUFS1 NDUFS2 NDUFS3 NDUFS4 NDUFS5 NDUFS6 NDUFS7 NDUFS8 NDUFV1 NDUFV2 NDUFV3 PPA1 PPA2 SDHA SDHB SDHC SDHD TCIRG1 UQCR10 UQCR11 UQCRB UQCRC1 UQCRC2 UQCRFS1 UQCRH UQCRHL UQCRQ
Column: 41467_2022_34141_MOESM4_ESM.xlsx-Supplementary_Data_1-Unnamed_17
Caption: the expression of T cell marker genes as well as previously reported associations to phenotype2**1**  Supplementary Data 1

Paper: PMC9630321
